Paper: PMC7266332
Source: Rummagene, which extracts columns of genes from supplementary tables. Genes are given as human symbols even where the study used another organism, and not in the table's order.

Column: jla-9-172-s002.xls-jla-9-172-s002-Unnamed_10
Caption: Supplementary Table 2Top GWAS results conditional on rs168622 for C24:0 ceramide concentrations (p≤1E-5, MAF>0.05)
Genes (6): EIF2D KIF17 LEMD1 MICAL2 PLCG2 PREPL

Column: jla-9-172-s002.xls-jla-9-172-s002-Unnamed_11
Caption: Supplementary Table 2Top GWAS results conditional on rs168622 for C24:0 ceramide concentrations (p≤1E-5, MAF>0.05)
Genes (7): C7orf25 CTIF KIF17 RDH10 SDK1 SYT4 ZMIZ1
